Source: Rummagene, which extracts columns of genes from supplementary tables. Genes are given as human symbols even where the study used another organism, and not in the table's order.

Genes (1699): TCERG1, HCFC1, TFG, CLPX, AGK, SDHA, SDF2, NUBPL, TCEAL1, MRPL50, PSMA6, HPRT1, ATAD3A, NEK9, RICTOR, FXR2, TFB2M, POLRMT, NDUFAF4, RER1, DUSP3, CNOT1, RAB18, SF3B6, SRRT, CTPS1, GLDC, PRKAR1A, TIMM13, HUWE1, MUL1, PSMC1, PYCR1, SMARCE1, EEF1B2, COPG1, DLAT, POMGNT1, TRA2B, HNRNPA0, NACA, TSC1, GBA1, DCAF8, NAMPT, NCAPD3, EEF1D, UBAC2, CTSB, ACTR1B, DICER1, AKR1B1, MACO1, OTULIN, MLST8, NT5DC2, YWHAG, TCF25, RPL27, GYS1, HAT1, HNRNPF, LPCAT1, DIMT1, ACAT1, LMAN2, RPL36AL, SLC7A6, ARHGDIA, NAP1L1, NISCH, IDH3A, TRIO, DLD, YARS1, SSB, MYBBP1A, VCP, EIF3D, PSMD5, COXFA4, POR, INTS9, XRCC6, HACD3, AHR, C1QBP, TRMT1L, XPO7, LSM4, XRCC5, PSMD1, EIF3L, WDR6, SUCLG1, MRPL37, RARS2, PRKAG1, MRPL21, CHAF1B, IQSEC1, H4C1, TBCD, AHSA1, AGPAT4, AGO3, PKM, NDUFV1, GART, MAPK14, ACBD3, EIF3E, DNAJC12, SAMD11, LAMTOR3, TELO2, DMAC2, PHGDH, DNAJA3, KEAP1, MRE11, XRN2, PDCD2L, TMCO1, CTSZ, ATP5F1D, NFXL1, PRMT1, BCLAF1, RRP1B, DNAJB1, GTF3C4, GFPT1, RRM2, SMARCB1, VWA8, EIF3I, KIF24, SURF4, RAB5A, PGRMC2, CCT7, DYNLT1, HSD17B4, RPL37A, NME4, MRPS34, G6PD, SRSF2, PTPMT1, SND1, MRPS23, LYAR, CTU2, TNPO1, DDX17, GNB1L, PTDSS1, COLGALT1, VAPA, DYNC2H1, DHX38, AP3M1, USP11, FAR2, OGT, NUP160, PDE4D, GPN1, SF3A3, TMEM201, YME1L1, MYO1B, RCN2, PARK7, NDUFA11, GOLGA3, PRPF6, ERP29, ARL1, B3GALNT2, SERAC1, ABCB6, FAF2, ERP44, MSH3, BRAT1, PPP6C, ARHGEF2, PPP2R1A, MT-ATP8, TARS1, WDR26, VDAC1, CPNE1, TUBB3, COPS6, GRB2, PSMA3, TMED10, SCFD1, MCM5, PTCD3, RBX1, SCAMP2, MTREX, LGALS3BP, AZGP1, ASCC3, NF1, KPNB1, PELO, AP1B1, ESYT1, TOPBP1, DDX6, ECT2, TRIP6, FANCA, PLD3, SPPL2A, PRKAA1, ENO1, FAU, PHB1, TTC27, MRPL20, TMEM165, SDF2L1, PABPC4, C5orf15, SLC39A3, ECHDC1, TIA1, NSUN5, TTC4, FMR1, KIF11, XPO5, SEPHS2, MON2, RPL22L1, CCT4, SPTLC1, SLC1A5, DDB1, SV2A, RPAP1, RPAP3, AK2, FANCD2, CBX3, COPB2, MYL6, SEC16A, CCAR1, FASTKD5, ENAH, SRSF9, PRDX1, RAB3GAP2, SLC25A5, NDUFS2, RPS20, PSMA1, RAB5C, CLN6, SLC39A10, MRTO4, RTRAF, HADHA, FN3KRP, MDH2, PRAME, ATM, PNN, PITPNB, DRG1, GET1, UBA1, GMPPA, ABCB7, DGKE, MRPS16, KRT6B, XXYLT1, CSTF1, NKRF, MTHFD1, MLF2, DDOST, SLC25A12, MAP4, NT5C3A, KIAA1217, DNM2, MTCH2, EIF3F, FBL, IGF2BP1, L2HGDH, SPTLC2, GPX8, PSMD14, ADSL, WDR45B, PTBP1, PAAF1, P4HB, HAUS8, UTRN, CKAP4, RAF1, SFXN2, SLC3A2, LRRC59, NDUFS7, OPA1, CCDC47, YTHDF2, SNRPF, NUFIP2, HNRNPU, MSH6, HSPA6, TOR1AIP1, UBR5, DOP1B, ATP6V1H, SNRPB2, PSMD6, CDK2, NAP1L4, CPSF3, SRP9, WDR77, CDK5RAP1, NEURL4, CAND1, GAA, RPL19, GEMIN5, TMEM209, ABCF1, SYNCRIP, COX4I1, HNRNPK, PSMB4, IQGAP1, DDX18, CCP110, ACTR2, SEH1L, NCLN, HAUS5, ATP1B1, PON2, PUS1, PRR14L, SMARCD2, MAPK3, CARM1, GSPT2, THOC2, IPO11, ARMC6, ESYT2, SLC25A1, HSPH1, TRIP13, FARSA, MCMBP, DMXL2, EIF4G1, STRN3, PRPF19, RPS25, UGDH, U2AF2, AGPAT3, CYBA, SIGMAR1, FUBP1, SRPK1, PRPF40A, AGL, TRMT112, TUBB4A, G3BP1, ATXN2, PPP1CC, SHMT2, PISD, TMEM161A, LUC7L2, SQOR, FAR1, PRPF8, NCAPG, HIGD1A, NLRX1, COQ5, ALDH2, CCT5, SNRNP70, STT3A, SDHB, TRA2A, SAMHD1, SF3A1, AUP1, SNRPD3, RPL6, EXOSC4, IGF2BP2, RAD51C, MLEC, PSMG1, PM20D2, PAICS, ELP1, TCP11L1, MAGED1, VPS4A, ACTR1A, CHTOP, NUP210, SNRPD2, FLNC, ORC5, HK1, NCAPH, ELAC2, HACL2, RPS13, LAMTOR2, MYO9A, NOP2, CSRP2, RPS15, ETFB, TRMU, XPO1, HDLBP, PRKCSH, RCCD1, BAG4, CDC7, RAB10, PSMD7, PNPLA6, NDUFA10, CHD1L, PRDX4, HSP90AB1, PSMB3, RNPS1, IQGAP3, CAD, HNRNPUL1, ETFA, CDS2, NUDT19, NUP153, SMC3, SRM, HNRNPC, SUPT16H, UMPS, HSPE1, HSPA5, CCT3, PTPRF, PSMB5, ARAF, MYO1C, KPRP, RAB13, NQO2, UBE2O, ISYNA1, HSP90B1, HYOU1, MGAT2, SCAMP3, COQ8A, PLD2, RRM1, GRSF1, CYP2S1, SLC39A6, LDHB, ACOT8, AKAP8L, SPTBN1, NUP188, RANBP1, ALYREF, VDAC2, ERGIC1, MMS19, CYFIP2, TMX3, RHOT2, CDIPT, PASK, CHTF18, EXOSC6, SRSF5, RPL36, WDR82, PLOD3, AIMP1, PREB, ERLIN1, CERS1, PTK7, QSOX2, TECR, DNAJC10, NDUFS3, CKAP5, CSK, PSMD3, FDFT1, RPS3, HEATR3, DARS2, ABCE1, SLC35E1, MAP1S, SLC16A1, STX17, PFKL, PDIA3, G3BP2, CAPZB, FAS, TMLHE, ABCD3, SLIRP, NDUFS1, CANX, NKAP, EIF2S1, CDC27, NDUFAF3, TEX10, S100A9, CACYBP, YBX1, C6orf120, MSH2, MAT2A, PDHX, GPI, RPL26L1, GALK1, VMP1, CPSF1, WARS1, WRAP73, DCD, QPCT, RNF5, EPRS1, DDX1, EXOSC7, SMCHD1, HLA-C, NSF, KIF27, GOLGB1, RFC2, RBM25, PEX6, DNAJB11, RANGAP1, HNRNPAB, SKP1, SEPHS1, LMNB1, DCAF11, RPS6, ACTN4, PPM1B, ACOT9, CDC5L, MEA1, SFPQ, IARS1, SERPINB6, NARS1, CALR, THOC3, SHMT1, SSBP1, ADPGK, MICOS13, PSMA4, TIMM21, HLTF, TUBGCP2, USP20, PRPF31, FBXL12, ALDH3A2, S100A10, USP9X, PSMD9, XRN1, FASTKD3, PCID2, CDK4, RNH1, ATG9A, FLII, PFN1, TUBA4A, HSPA4L, FLNA, DYNLL1, SLC25A3, ERAL1, PPP6R1, AFG2B, RPL21, TIAL1, SLC25A6, TDRKH, SEC61B, PRPSAP1, SGK3, DGCR2, CTNND1, YIPF5, SFXN4, UFD1, HDAC2, SLC25A10, FKBP11, AP1M1, CALU, PSMA7, EWSR1, PRDX5, PARS2, WRNIP1, ILF3, RPL38, MAPKAP1, HK2, SAMM50, SUCLG2, PLEKHH3, EIF3H, STAT3, NSUN6, CMBL, ACTL6A, ZFR, SEC31A, YTHDC2, COX15, TBC1D15, RDX, DMXL1, MAP1B, TMED9, OXA1L, WDR18, PRPSAP2, CDC45, P4HA1, DSC1, FLNB, GLMN, ACACA, ARF4, ARG1, NPLOC4, LUC7L3, HSDL2, CLPTM1L, ASPH, HAX1, SNW1, CLGN, CISD1, PNMA2, LSM14A, SH2B1, EPHX4, RPS8, RPS28, EIF3K, C2CD2, CWC15, UGGT1, KPNA3, TIMM44, RPL18, RPS4X, OTUB1, H1-10, PPP6R3, TMEM177, GANAB, CLPB, TSC2, HM13, NOB1, HERC4, RPLP2, FLAD1, NOTCH2, EZR, SLFN11, SLC25A40, PSMB6, ACP1, NDUFA8, LANCL2, AIFM1, UFSP2, NHLRC2, OAT, GTF3C1, YAE1, ATP5PO, CPSF6, TFAM, AASDHPPT, RPS24, DHCR7, HADHB, PPWD1, ABHD12, HLA-A, TMEM11, STOML2, NUDT1, RPL29, GTPBP1, BAG5, TTC5, GAPVD1, TRIM32, SLC25A4, WDR5, RPL4, HAGH, VAT1, SLC25A25, DCP1A, AFG2A, THOC6, CBS, YWHAQ, HDDC2, CTBP1, DCP2, DYNC1LI1, COPE, RPS18, RPL32, ELOC, SEC22B, CDT1, GBE1, PLOD1, VAMP7, PPIA, RPL8, DNA2, PTPN1, KTN1, PUM1, ATP1B3, TBC1D7, SLC7A1, NPM3, RFC5, MRPS7, SART1, PDHA1, SEC24C, MRPS25, TNRC6B, SRRM2, EXOSC2, ECH1, PRDX3, VAPB, LARS1, CNNM3, DKC1, EFTUD2, FASTKD2, USP33, H1-0, DNAJB12, AAR2, ARF6, ACADM, MCM7, LARP1, RPL31, ATP5PD, ARCN1, MOGS, PSMA2, EEF1A2, SLC2A1, USP7, SERBP1, BSG, KARS1, AP3B1, RPN1, CSE1L, CAPRIN1, SMC1A, STUB1, POM121C, MRPS12, IMMT, SRSF3, PRPF3, ILK, IPO7, PANK4, RIF1, YBX3, GLT8D1, POLD1, PGAM5, IDH3B, CASP14, HSPA1L, EIF3A, EEF2, ASPM, PPOX, CLTA, PSMD11, KPNA2, CNNM2, MAD2L1, ITGA6, CHPT1, MRPS24, MYO19, HSPA9, PRPF4, PPP2R2A, YBEY, AASS, EIF5B, ATP6V1A, SEC61A1, NKIRAS2, GMDS, DCAF10, DSG1, TRIM28, UGGT2, SART3, RAE1, LUC7L, RNF213, NEK7, EIF2A, THADA, RTCB, AGO1, TRABD, PSMD13, ACSL3, HSPA2, UBXN1, PIH1D1, ZDHHC21, RPP30, SARS2, RSL1D1, SDF4, VPS35, AP2B1, LAMTOR4, CCT8, SF3B3, NME1, TIPRL, RBM34, PRDX2, IRAK1, POLR2B, PKP1, RPL35, GEMIN7, VPS39, CTNNB1, GNPAT, SNRPA, PFDN6, RPL11, COPA, SKIC3, PSMC6, EXOSC10, MCM2, SF3B2, HNRNPM, NUCLEOLIN, ATP5F1C, RPL24, NOP56, ATP5MK, RPL27A, ACLY, PTDSS2, FASN, LTN1, CHST14, RPL10A, POP1, POLR2A, DARS1, PSMD12, TNPO3, IGF2R, MCM3AP, SLC25A11, MRPL4, LMNA, TSLIG3B, RAD50, HEATR1, CUL1, HSD17B11, DHRS13, YWHAZ, PLRG1, NTPCR, AP3S1, KRT18, SMARCD1, PGM3, KCTD12, MCM6, SRSF6, IMPA2, LBR, RPL7, LRPPRC, SSR4, ATAD3B, HNRNPR, TRAM1, DHX8, GMPS, YWHAE, QKI, KPNA4, TRIM21, SLC25A13, AFG3L2, DCAF7, PSMA5, NUP88, MTHFD2, WDR7, NXF1, MRPS22, DSG2, FEN1, GRWD1, AARS1, PHF6, CDKN2A, TFRC, KIF2A, CLTC, RAN, KRT2, CDK5, IK, PSMB7, RPS3A, COMT, AIP, UQCRC2, DAP3, PMPCB, NOL9, SRSF1, SMARCC1, HLA-B, YWHAH, TMEM43, SLC27A3, DOCK7, NUP98, PURA, LONP2, ATP5F1B, ANAPC1, TARDBP, EIF4A2, INPP5K, SMARCC2, GTF3C5, CNNM4, HNRNPA3, ANKRD54, PLK1, PTPN9, ICMT, EIF4A3, SLC7A11, H1-3, TMEM33, OCLN, RPS9, CTSC, POLR3A, STAU1, SLC27A2, EIF3B, EIF4E, ERLIN2, PRMT5, VDAC3, SSRP1, PSMC3, PFKM, ARID1B, AHCY, NSUN2, SFN, CEP97, CHP1, RPLP1, MAGED2, VIM, DNAJA2, NEMP1, DNAJC16, AP2M1, RCC2, RPS17, CLTB, SS18, ILF2, PDK3, GTF3C3, CIAO2B, IDE, LAS1L, DHX9, MRPL14, UQCR10, MTPAP, DPYSL3, DPYSL2, UNC45A, SRRM1, BLMH, DTWD2, TYSND1, FECH, MLH1, NUP93, PKN3, IQCB1, DDX50, HNRNPL, GAK, CSDE1, SMPD4, MTHFD1L, SMU1, GTF2I, RPS19, VARS1, PUF60, PEX3, PLOD2, PLBD2, PPP5C, PPM1F, HNRNPDL, TMPO, LAMTOR1, PRDX6, FKBP8, SPTAN1, PI4KA, RP9, EIF3G, TIMMDC1, IPO4, DIS3, TMX1, ATP1A1, PEX1, PGRMC1, VKORC1L1, AP3D1, SAP18, ELOB, GEMIN4, CAPNS1, TTC9C, PSMD2, TAF15, PDCD6, NUP107, RBBP7, RBM26, EXD2, DHX40, WDR48, PFDN2, PTRH2, MTA2, RBM14, MSN, LDHA, MRPS27, CUL3, RETSAT, L3HYPDH, POLR1A, SERPINH1, TARS2, MATR3, SNRPC, PCBP1, ARID1A, TAF4, TARS3, NASP, NUDC, SF3B1, RPL22, GCN1, RPA1, DNAJC9, SEC23B, NDUFB10, ATP2A2, AGPS, POLR1C, MELK, DNAJB6, WDTC1, ZNHIT6, DDX23, NOSIP, MYO1D, STK26, NPEPPS, APMAP, RPL13, RFC3, RANBP2, SMC1B, SMC4, SLC25A19, COPS5, DDX46, PSMC5, NAA10, SPART, ACAD9, TKT, SLC25A21, GPHN, GAPDH, CDC25C, RAB34, GOLPH3L, MCM3, PRORP, ELAVL1, LPGAT1, CDC16, TP53, CPVL, CSNK2A2, NUP214, TRAP1, SLC25A22, MYO6, IARS2, UBIAD1, CTTN, URI1, NME3, HSD17B10, MAP2K3, LRRC47, UBE2L3, HSPBP1, RARS1, SEC13, PSMD8, TPR, LONP1, RPTOR, RPS23, GBF1, RPS27L, FADS2, AAMP, GNAI1, RPS5, EIF4B, MYH10, POLR2H, MAPK9, CAPZA2, EXOC4, MYO5C, PSMB2, U2AF1, EIF2B5, HSPB1, GRAMD1A, LIG3, SRPRB, ALDOA, RPN2, TAF6L, UBAP2L, HSP90AA1, TUBGCP3, MYO10, SFXN3, MYH9, NUP155, PFAS, RPL7A, LPCAT4, HERC2, DHX32, PELP1, RNGTT, RHBDD2, AAAS, STRAP, NEDD4L, ARL13B, GNG5, CYC1, SMARCAD1, EXOC5, CTNNA1, RPL30, CTBP2, GALNT1, RAD23B, RBM39, EIF6, KHDRBS1, PCBP2, H1-2, HSPA8, GSPT1, PPP1CB, RFC4, GGT7, HSPD1, FKBP5, GMNN, GSTP1, POLA2, SORT1, LGALS3, CNP, EPM2AIP1, TUFM, UBE3A, UPF3B, SCAPER, RPS14, CKB, SLC27A4, TSR1, MARCKSL1, NUP133, INTS11, DPF2, POLR2E, TUBB6, DCTN2, RBM28, COPG2, TLN1, POLD3, POLDIP2, MTDH, PPAT, TRMT2A, EIF2B3, ZNF318, DDX39A, UCHL5, SCO2, NCSTN, ATAD1, PCNA, LANCL1, PSMB1, RAB5B, RUVBL1, DDX21, MOV10, KIF5B, GTF3C2, FKBP4, ERBB2, CPNE3, AKAP8, RACK1, RPS15A, USP19, SMC2, DDX56, RPL28, RPL3, GGH, LRRC1, CEPT1, ELP2, NOP58, HSD17B12, PPT1, ACADSB, PSMD4, DNAJC7, MCCC2, RPS12, EIF2S2, SFXN1, TSLIG3A, SRP68, TUBB, BAG2, NUBP2, AIMP2, ADAR, ADRM1, MIIP, RIMOC1, PFN2, STK39, NOLC1, ALDH1L1, CEP170, PA2G4, ANKRD28, RPS11, GNAQ, PPM1A, BCCIP, CAND2, MYO9B, PGLS, DDX5, CIAO1, DYNC1H1, ATP2C1, C1orf35, PPIB, PRKAR2A, VPS4B, TOR1AIP2, SSR1, RUVBL2, DSC3, AGPAT2, PURB, THRAP3, COQ6, MTOR, GNAI3, DECR2, BTAF1, RPL23, TBL2, PPA1, RPS7, ATP5PB, ALG1, CAT, NDUFS8, ATXN10, TUBB4B, TOP1, METTL13, TXN, DPM1, CHUK, DHRS7B, PLS3, SUCLA2, DLST, PARP1, ZC3HAV1, TYMS, PSTPIP2, FNDC3A, EDC4, HEATR6, UPF1, QTRT2, GOLPH3, FASTKD4, MLLT11, CCT2, TUBB2A, CAMK1, ALDH7A1, IPO5, CRKL, GNL3, SRP72, POLD2, CNDP2, POLE, OCIAD1, RPL12, HNRNPH3, SGPL1, AMOT, RAB39A, DSP, HSPA4, JUP, DHX15, IMPDH2, PRRC2C, TUBB2B, SRPRA, DCTN1, POM121, PML, SKIC2, PITRM1, PTCD2, CDSN, XPOT, RPL34, BCKDHA, MRPS35, CDC37, DNAAF5, SYNGR1, RADX, CYP51A1, CYFIP1, GMPPB, EIF2B1, PPIL1, ALDH1B1, ACSL1, PGK1, AURKB, DDX24, LPCAT2, PPP1CA, ATP2B1, COPS2, NCAPG2, FARSB, MDN1, COQ8B, RPSA, TBCB, DPYSL5, GTPBP3, TTK, EXOC8, SCRIB, LAMTOR5, HMOX2, ZW10, ACTN1, NDUFA13, PCBD1, PPM1G, TCP1, ERBIN, MRPL3, WDR11, RPS2, PDCD6IP, TCOF1, PSMC2, RBM10, CSTB, YWHAB, MAVS, EMD, GPD2, UCK2, QPCTL, FXR1, EPPK1, DNAJA1, RPL35A, HP1BP3, IDH3G, ENPP1, CTSD, ITPA, IQGAP2, TXNDC5, EIF2B4, SLC25A46, EIF4A1, RRP12, CCT6A, NONO, MAPK1, HDHD5, RPS16, HNRNPA2B1, CCNF, CAPN7, RPL5, HPS6, CAPZA1, SMARCA4, PPP3CA, MSTO1, THTPA, DDX20, SERPINB3, FANCI, ELP3, KIAA1671, B3GAT3, SIPA1L2, COPB1, RRBP1, EXOC7, PYCR2, H1-4, RHOT1, LRCH2, IRS4, CYB5B, U2SURP, CTPS2, RPL14, HDAC1, TGM3, UQCRQ, TTF2, AMBRA1, AGO2, GLA, PYM1, MRPL38, HNRNPH1, LRP6, CTNNA2, MAN1B1, DBN1, CS, SRSF4, RCN1, TMEM126A, DNAJC18, OLA1, SNRPD1, ECD, STOM, ALDH1L2, THUMPD3, CDKAL1, CDC6, PCMT1, PFKP, SRSF7, UBR4, RO60, PRKDC, TXNDC12, SNRNP200, THEM6, SNX27, IGBP1, NUP85, METTL17, FUS, EMC1, ATP5F1A, RFC1, UBE3C, STIP1, BRIX1, RPL15, ASNS, SKIC8, TAGLN2, DHX30, FBLL1, MARCKS, SNRPA1, BUB3, FBXO22, PRAF2, BRI3BP, EEF1G, NCBP1, IPO9, PSAT1, NAGK, PDHB, CPSF2, LRRC41, SERPINB12, EARS2, GNA11, TM9SF3, RPL18A, EBNA1BP2, RPA2, PDE12, NUP205, FUBP3, PYGL, MT-CO2, TPI1, PPIH, KHSRP, MRPL15, MCM4, IGF2BP3, RPL26, NPM1, ITPKC, PSMC4, HNRNPH2, PHB2, GCDH, TCAF1, PDIA6, MTR, RPL23A, RPL10, TOMM70, DAZAP1, FBXO3, RBBP4, TPP1, REC8, TUBGCP4, NUDT5, NUDT21, DDX41, NCAPD2, SLC30A7, USP10, CCAR2, CUL2, ME2, SLC25A20, FASTKD1, SEC23A, FIP1L1, HGH1, ZC3HC1, RBM22, SRP14, PABPC1, PKN2, RPL9, TMED2, TIMM50, IDH2, RPS27, CAPN2, HS2ST1, M6PR, ALDH18A1, CHD4, CUL5, ANKFY1, PXMP2, ABCF2, CAP1, DYNC1I2, HNRNPD
Column: LSA-2021-01359_TableS4.xlsx-6_SH-SY5Y_APEX-CCNFvs_TBC_Stats-Gene_names

Genes (1534): SLC29A1, ZC3H11A, FKBP1A, SSRP1, SRSF7, NCAPG, DDI2, POLR3B, RP2, RABEP1, UFC1, TASOR, MYH10, SKIC8, HMGA1, ILRUN, CSTF2T, SRSF3, PSMD2, DHCR24, UBE2E1, RAP1B, NUP155, ESD, PSMD7, YWHAH, RALY, BRAP, NAA10, PSMA1, CLIC4, ELMOD2, CSTF2, PBRM1, TXNL1, SUMO3, DNMT1, TRIP12, GATAD2B, RIOK1, CCDC59, PSMD4, BZW2, LARS1, UBAC1, RAD50, PHGDH, ARIH2, SKIC3, TSC1, FKBP5, UIMC1, NF2, MACROH2A1, ELAC2, HNRNPL, MAP1B, VDAC2, KCTD10, CHAF1B, MAPK1IP1L, RTRAF, RBM25, POLD1, WIZ, TP53BP2, PDCD6IP, RPL38, RPL10, PARP1, RAD18, SIVA1, H1-3, RTL8B, EMC6, HERC1, RPS3, KHSRP, DEK, FTO, SCYL3, TPR, MMGT1, LAMTOR1, CHMP2B, CYP51A1, FDPS, FBXO5, ATR, CCDC14, CDC37, RTL8C, MARCKSL1, EIF3E, AHSA1, PFKFB3, SLC7A3, UBA2, RPL13, H1-10, PIBF1, CDC42EP1, PREPL, SRI, RABEP2, SQLE, AK2, MAD2L1, PSMA6, SPECC1L, SMARCC1, RPL15, TRIM44, CETN3, TMEM230, BTF3L4, ZFAND5, PSAT1, CCT6A, CHAC1, MAPRE1, CASC3, RAB5B, HNRNPF, BET1L, SAP18, GANAB, PLRG1, FABP5, EHMT1, MORC3, LANCL1, WDR82, SP3, MORF4L2, SCAMP2, LYPLA2, MSH6, AAMP, HMGN5, UCK2, NVL, YIPF7, TRIM32, NAP1L1, POLA2, RANBP3, ZUP1, PSMG1, TPM4, GNG7, KPNB1, LSM7, ISYNA1, HDAC2, CPNE1, PNN, PPP1CC, YWHAG, NUP85, RPS28, CCDC50, TCEAL8, WLS, SSB, XRCC5, RTCB, DRG1, PFDN5, MSMO1, CHMP2A, YTHDF2, TXNDC17, MPZL1, HEBP1, PPP3CA, TMEM209, RAD21, GPRASP3, ZNHIT6, TSLIG3A, SCAF4, EPS15L1, RNF185, OTUB1, COG1, EIF3G, PSMA7, DNAJB2, RNF220, ABHD2, RPS12, NCAPH, ADRM1, NOLC1, HIF1AN, RBM4, TMPO, DDX21, ELAVL2, PNMA1, CUTC, MCMBP, BRCC3, DDX46, APEX2, ATAD1, RPLP0, KIF23, FOXC1, SEC61G, ATP6AP2, BKGD, DDX20, CCNA2, TBCB, HSPA8, GRB2, CDC27, DDX5, PCBP2, MINDY3, PSMA2, SF1, ZPR1, TARDBP, TXNL4A, API5, SUV39H2, ERH, GDPD1, UBE2O, HELLS, PCNX3, RHOG, ANKFY1, PSMD9, FIS1, GNG12, MCM3, HSP90AB1, RBM22, VBP1, ARL6IP1, USP33, CCT2, LAGE3, HAUS7, RPS11, ZRANB2, ANKRD13A, MACO1, CFDP1, ZFYVE16, PRDX5, PMM1, RPS17, PGM3, SPART, NSD2, RPL36, UBE2C, STAM, DNAJC7, BUD31, SDE2, G3BP1, PSMC1, ZNF598, PIK3CA, TRA2A, SH3BGRL3, AP2S1, AP2M1, RABL3, VPS13A, UQCRH, CCDC71L, TXLNG, ATXN3, ALDH9A1, HNRNPD, RSL24D1, RAPGEF4, UPF3B, STX4, KPNA1, COPS5, NPC1, GSTP1, PTOV1, AHCY, HSPA4, MAP2K6, RSBN1L, AMOT, RPL30, RPS8, THRAP3, H2AC21, UBE2T, MCM10, DCAF6, UNC45A, COMMD6, H4C1, HGS, PTBP1, UHRF1, PGRMC1, HMGN1, EEF2, JOSD1, DSP, ITM2B, PRKAR1A, NUP35, CDC42EP4, C5orf15, EPRS1, TIMM8B, NUDT21, LBR, MAT2A, TXNIP, USP48, DYNC1LI1, SNRPE, YWHAB, TCEAL9, TTYH3, NAA50, BPNT1, PRMT2IP, RFC5, PIN1, AURKB, VTI1B, HMGB3, ADSS2, MGRN1, CDC5L, THTPA, YWHAZ, CDC73, PABPN1, SGTA, SAE1, NUDC, TIMM8A, COPG1, DNAJA2, LAPTM4A, RBM6, RAB24, DNAJC9, STAMBP, FANCI, TMEM161A, SMARCA4, BBS2, EPS15, LMNB1, PITPNB, DCAF7, SRRM2, PPP2R1A, CCDC12, RAP1GDS1, LRRC20, TCEA1, SMARCE1, BEX4, MOCS2, PRDX2, CD320, ETNK1, FHL1, SLC27A2, CSTB, TCAF1, RAB7A, IKBKG, SFPQ, HMGB2, COPA, FBL, AARS1, CPSF3, HNRNPA3, UBQLN2, NOP58, ALDOA, EAPP, RPLP2, PAPOLA, EPN1, CCT3, PGK1, CANX, PEA15, MIB1, FAF1, CFAP36, IPO5, RNF126, KCTD3, PSMD3, DDX17, RPS6, H1-0, TOP1, CTNNA1, RPL35A, WARS1, CDC34, ATP6V0A2, COPS7B, PIK3R2, FASN, USP25, CHMP1A, CCDC124, ATP13A1, RPS21, BNIP1, UBE2M, GPRASP2, FBXO42, USP34, TRAFD1, PA2G4, BCL2L1, SEC14L1, TIPIN, TARBP1, GLRX3, UBR5, YARS1, HUS1, PPHLN1, NTPCR, RPLP1, TYMS, CA2, COPZ1, NUP98, SLC7A5, ZNF451, OTUB2, ARHGDIA, ZNF493, RPN2, GTF3C4, KDM3B, NTMT1, HSD17B11, GLYR1, SGTB, TECR, HDGFL3, NISCH, EXOC4, H1-2, EMC8, CPSF6, PDAP1, MATR3, RACGAP1, MCM2, TMEM165, TRIM77, RNF187, APP, BLVRA, MCM6, GABPA, ALB, SNRNP70, RPL35, PPP1CB, BAX, XRN2, SRPK1, CDC42, KIDINS220, AP3M1, IQGAP1, S100A10, IGF2BP2, EPB41L2, DYNLL1, DARS1, MCM4, RCCD1, PRDX6, SNRPG, ANP32E, H2BC18, NASP, PNP, ATXN7L3B, MFSD1, HDAC1, RPL8, TOM1L1, CBR1, ENO1, DYNC1H1, DIMT1, DHX16, CUEDC2, SSNA1, DCUN1D5, FLYWCH2, TARS1, CPNE3, PCGF6, PDCD5, DMKN, SLC18B1, NCAM1, SLC12A2, TLE3, SUB1, RBM39, PSMB4, TCEAL4, NXN, TOP2B, BOP1, STMN1, FAU, CBX6, EIF1, POP7, CYB5R3, CDC123, JAK1, UBE2R2, UBXN4, TPI1, RRM1, RCC2, RPA3, EXOSC8, UCHL1, DACH1, BTBD2, HPRT1, STEAP3, MED20, SAMHD1, MAGED1, USP9X, CBX1, NACA, HSPBP1, SLC7A1, MRE11, FKBP3, WDR6, CMPK1, NAA15, RPA1, PI4K2A, CACYBP, COPS7A, MAP4, UFD1, YEATS4, GAPDH, TAF7, SLC7A2, ABCC1, SLC38A2, CAPRIN1, ERGIC2, VAMP8, RNF40, PPP1CA, RPL13A, KIRREL1, RUVBL1, BAG2, WWP1, SNAP29, BPGM, ATG3, GGPS1, RHOB, AASDHPPT, AKAP12, PSMA5, HMGN3, DUT, FAIM, PSMA3, RANGAP1, CYB5B, RPS29, KIF2A, GNL3, NUP205, PSMC3, LSM14A, SFT2D3, GNA11, LEO1, HNRNPK, SPOP, PDE12, TKT, RNF138, LRWD1, SACK1A, BUD23, UPF1, CFL1, SRSF1, PLCXD1, ATXN10, PCLAF, GTF2I, BCCIP, UBE2D3, EPB41L5, PABPC4L, SUMO2, UBE3A, GEMIN6, NRAS, USP47, USP13, PGRMC2, NOL11, CAB39, PPA1, HACD2, DHX9, PLPP3, MTA3, PIN4, SMARCB1, DSTN, TAGLN2, NUP50, RHOA, SPRTN, RPL10A, ARPC5, PFN2, RPA2, RBX1, IFNGR1, HNRNPA2B1, UBA3, CCT8, EZR, RPS2, TRAPPC2L, RPL18A, CSE1L, GJA1, KARS1, RNF168, AMOTL1, DR1, MFN2, TMEM201, RPL3, SNX3, DCAF4, NUP153, MYCBP2, UXT, ATP2A2, CUL3, SF3B3, RPSA, TRMT112, EIF2B2, LYPLA1, C1orf115, NPM1, SNRNP200, CDK5RAP3, DNAJB6, ANXA5, RPL23, RAB14, HINT1, CLTC, BAZ1B, HDGF, NSUN2, RIOK3, PTPN23, RDX, QKI, DCAF12, SNX27, SPC24, ARL3, USP10, RPL4, TMEM59, EIF3A, MAPK8IP2, POLR2A, GIPC1, RAB18, PDCD10, HNRNPA0, SET, SUGP2, MINDY2, TOMM70, ZWINT, TMEM106B, PSMG3, TAF5L, MTR, RXRB, GMNN, USP1, CLIC1, HNRNPUL1, AMD1, ASCC3, RER1, APRT, LARP4B, XPC, CDC50A, MIF, H1-4, SPINT2, CIAO1, ATOX1, RABGEF1, AP3D1, SMCHD1, ABCE1, IDE, CCT7, MCM3AP, SPDL1, CCDC138, NRDC, KHNYN, COMT, HSDL1, MBD3, TM9SF3, DNAJA1, PRPF19, RING1, UBE2V2, LMAN1, BUB3, HMGN2, SLC20A1, RASEF, CDKAL1, IST1, GTF3C3, TMUB1, S100PBP, APLP2, MDH1, MKRN2, SLC16A1, PFDN6, SND1, LARP1, TEX10, PRPS1, PPM1B, TMED7, NUTF2, EIF3I, RPS16, PHF6, ACBD3, PFDN1, GPI, RPS24, XRCC6, SCAF8, LMNB2, CAPN15, RPL14, NUB1, RAB1A, BCLAF1, SF3B2, MTX1, MAGED2, RPS20, PGAM1, CBFB, BUB1B, GNG5, PSMB3, UCHL5, STXBP3, USP42, RBBP4, GABARAPL2, WDR44, SNRPD1, COPE, RPS4X, TAB1, NOMO1, MSH2, ETF1, RNF167, NOL7, SOD1, EDF1, PIP5K1C, PPIA, BTN2A1, STX7, ASNS, KDM1A, EIF3M, SLC3A2, UBE2N, HSP90AA1, RAB2A, CLINT1, EML3, TSN, UBE2K, USP19, PHPT1, TNRC18, ZFP1, EXOSC5, CHIC2, PEX19, CAPZA1, RLIM, XIAP, BIRC6, GINM1, THOC3, LUC7L2, EBNA1BP2, ANP32A, F2R, RPL23A, HSD17B7, PSMD10, ITM2C, SYAP1, TMX1, RPS14, RACK1, H2BC26, NUDT5, PTGES3, SALL2, AZIN1, PPP2R2A, EIF2S3, HEATR1, USP14, MYH7B, CUL1, KTN1, HTATSF1, CNP, USP15, DIRAS1, VRK1, MTDH, OBI1, TBCA, GLMN, CMAS, CDK5, SARAF, ARIH1, CBX3, PSMG2, MIX23, ZC3H14, PSMD1, RAB11FIP5, HECTD1, SH3GLB1, HCFC1, KPNA6, KMT5A, VDAC3, AMBRA1, YIPF3, TLN1, NUMA1, MARCKS, ZNRD2, DCTN3, SMC3, SUGT1, SS18L2, H2BC11, RAD23A, SRSF9, OSTC, INTS7, QRICH1, PPM1G, DCUN1D1, ACTR10, DCAF8, RPL31, TMEM192, G3BP2, ARPC2, NUP37, RBMX, HNRNPH2, PJA2, SNX5, SON, HNRNPA1, DIS3, PSMC6, SRP9, MAT2B, SLC30A1, ALYREF, RAI14, TSPYL1, STRAP, SLC7A11, PSMC4, NUP133, VCL, TDP2, PEBP1, DTL, DFFA, MYH9, H2BC13, DNAJB1, UBE2S, ELAVL1, UBE2G2, PSME3, ACBD5, SMARCA2, RECQL, KRAS, PSMC2, MINDY1, RSL1D1, UBA1, ZMYM4, EIF2S2, GLOD4, TRAF7, CDK9, HNRNPH3, RPL27A, YBX3, SNX2, OLA1, NIFK, CCT5, DUSP3, CCDC43, CADM1, INTS13, MTHFD1, FBXO21, NEK9, GPS1, AKR1B1, CHD8, XPO5, SF3A3, IRF2BP1, PPP2CA, RNF2, RUVBL2, CZIB, SEC22B, EIF4A3, ARL6IP5, DHCR7, YOD1, TMA7, ZNF277, RRP15, NSFL1C, H2BC5, ADNP, KLHL11, USP24, STEEP1, TDG, ESYT1, IGF2BP3, CREB5, KPNA2, MTA2, USP16, RPS5, EIF3D, RPIA, LSS, ATP2C1, POLE3, PRKDC, METTL1, RPN1, FEN1, EIF4A1, TOLLIP, FN3KRP, CRIPT, COPS3, HNRNPU, UBR2, EIF4EBP1, TRAPPC5, ADAR, COMMD4, RPP30, THUMPD3, DHX15, RANBP1, GTF2B, RPS15, ARMC1, GGA1, PCM1, TOM1, CCT4, PCNA, GCN1, DNAJB12, AUP1, RPL37, EIF3H, SMU1, ZMYM3, PGD, PSMB5, NUDT16L1, SBDS, USP7, ILF3, ABCF2, MCM7, CCND2, VCP, SMARCC2, AP1M1, HNRNPM, GNB2, L3MBTL1, BCAP31, SLC15A4, PAICS, RPL19, PCNP, SRPRB, SLC19A1, ANXA6, LAPTM4B, PRMT5, FAM50A, SF3A1, SEC23IP, CIP2A, BZW1, RTL8A, BANF1, USP36, NOAZFP, VAMP7, PAF1, RO60, TFRC, YIF1B, MGA, PCBP1, UBE2D2, PRMT1, HSPA4L, RPL7A, SARNP, SRPK2, BRAT1, RPL6, CDC45, IGF2BP1, STUB1, UBA6, RBM28, DPAGT1, PSMD6, PRAF2, TMSB10, PSMA4, GIGYF2, LDHB, DPY30, COPS2, DDX1, CHMP4B, RPL11, IMPDH2, SRSF6, FARSB, LMNA, CISD2, U2AF2, USP22, EEF1B2, UBE2G1, UTP23, YWHAE, SRP72, SAAL1, MACROH2A2, GPM6B, TOMM20, PLS3, PDHA1, PYGL, UBR4, CAND1, DAG1, HNRNPH1, KHDRBS1, PES1, EPB41, WDHD1, DCPS, RPS9, RAD1, RPS25, SMC1A, XPOT, CENPF, RPL7, SNU13, PPIH, VCPIP1, GINS1, UBXN7, GART, TSR1, VAT1, RAB13, GMPS, DDX3X, DCTN2, SCD, SREBF2, RPL9, VDAC1, BTF3, ATP6V1F, ITCH, NAE1, TERF2IP, SF3B6, HLTF, SNRPA1, EIF4E2, RADX, POLR2F, TP53, RPL24, RPS19, PHF2, TRPC4AP, EVPL, DIAPH1, PAWR, RNF114, ATXN2L, SYNCRIP, POLE, TUBB, CTNND1, CPSF2, ZFAND2B, BDH2, SCAMP1, FUS, HNRNPC, STT3B, SNRPD2, KCTD5, PPP4C, YBX1, VAPB, TXLNA, TALDO1, DSG2, TPT1, NIN, THAP11, NAP1L4, CIAPIN1, CNTLN, PCGF1, OTUD7B, MYL6, NUCKS1, DCAF5, POLE2, EIF1AX, CUL5, RABGAP1, SUMO1, UBL5, CKB, ZNF207, PTMA, RAD23B, PIP5K1A, PHF10, RPL28, VTI1A, CDK6, GLO1, ZNF768, ANP32B, OSGEP, HNRNPAB, ZMPSTE24, TSR3, MOV10, SRP14, CDIP1, LRRC41, COX7B, ZNF462, RPL5, ARL8B, UBFD1, CUL9, TIPRL, TRIM11, RAVER1, PSIP1, LRRC58, HAT1, UBE2Z, NSDHL, DESI1, FH, PAGR1, OTULIN, ACTR3, RPL29, TTLL12, PLAA, H2AZ1, SNRPD3, RAC1, NFYC, WDR45B, RPS7, RDH11, NONO, MYSM1, FKBP4, DBNL, PABPC1, CDK4, VAPA, NCAPG2, SERBP1, PPIL4, CDK2, HDGFL2, GNAS, CSDE1, RNF166, SIRT1, RPS18, APEX1, EIF4G1, UBXN1, TRIM28, DDB1, GFUS, SLC1A5, SH3BGRL2, RSF1, EXOSC3, DDIT4, HUWE1, GOSR2, EEF1G, DDX39B, ATIC, GRWD1, TIAL1, ARPC3, CKAP2, SSU72, CHORDC1, ACTL6A, STIP1, GNE, LUC7L3, MED4, UBAP2L, LIN7C, BAG1, ANXA2, NPLOC4, ELP2, NOP56, RFC3, IRF2BP2, RHEB, RPS27, PRMT3, SCAMP3, CKS1B, NELFB, YAP1, EIF3L, RFC4, ILF2, STMN2, SURF2, HMOX1, SLC25A6, LRR1, RPL18, TOM1L2, RABGGTB, HNRNPR, PSMC5, RAN, VPS26A, WRNIP1, NEURL4, DCTN4, LRRC40, EIF3K, TSR2, URB1, LDHA, PSMB2, ACTR2, POLR2E, HSPH1, ATF7IP, ZC3H15, PFN1, SLC39A6, GOLGA7, ZFYVE28, PFDN2, WDR48, IRS4, CTSH, TXN, LLGL2, ZMAT2, H2AX, ENAH, CHTOP, PRDX1, PLEKHA1, UBC, SMC4, PMAIP1, SEC62, MAPRE2, SFXN1, SRSF5, RPS27A, OTUD5, PTRH2, MBLAC2, TSNAX, WDR5, CLTB, FAF2, LTA4H, TFG, PPP4R2, HMGB1, UBE2E3, C19orf53, TM7SF3, PLAAT3, EIF2A, SNW1, AAAS, HSPD1, MCL1, SCAF1, RNF5, CEP131, SLC39A3, MYO6, SLC5A6, PSMD13, VIM, SPG21, RIOX2, POLR3A, MYC, NGLY1, YWHAQ, HERC2, CARM1, SKP1, NDFIP2, CKS2, SRRT, DNAJC8, CALCOCO2, PSMD8, PKM, CLASP2, HOOK1, NDUFA8, AIMP2, CDYL, PRPF40A, CETN2, UBE2L3, SLC2A1, GPATCH2, MDN1, RBPJ, SRSF11, SELENOS, PHIP, DZIP3, RPL12, NAPA, IMPDH1, POLH, NUCLEOLIN, TFAP4, STX12, RPS3A, EIF1AD, RPL26, CHCHD2, RPL27, SQSTM1, MSN, ENSA, AKAP9, SLC38A1, HM13, ACSL4, RBBP7, MPG, DUSP14, CSNK2B, LRRC59, TMEM115, CLTA, EIF3B, BCL7A, FUBP1, RAB35, ATP1A1, CHEK1, SRP54, MTA1, SSR3, FANCD2, STAM2, SPCS1, EEF1D, G2E3, SLC25A5, SEPHS1, RYBP, HNRNPDL, PABPC4, PENK, XRCC4, ACLY, CHMP1B, INSR, PRPF8, OGT, NIBAN2, SUPT16H, THOC2, TCP1, CFAP20, RPL34, UBR7, UAP1, HBS1L, GPX4, CD46, GLUL, GGA3, RPS23, RHOT1, PSMD5, CNN3, PUS7, SDC4, PPID, RPS13, USP5, MORF4L1, MTPN, TBC1D19, IPO9, CLDND1, RPL7L1, ARCN1, RPS15A, XPO1, PCMT1, TCERG1, CBX5
Column: LSA-2021-01359_TableS1.xlsx-3_SH-SY5Y_WT_vs_KO_original-Gene_names

Paper: PMC9481933 (part 4 of 5)
